Gene lists read by software from the paper's tables and supplementary files (Rummagene). Names were converted to human gene symbols, whatever the organism studied; row order is not kept.

Genes (11): ACTR3, ANKEF1, BCLAF1, CDH1, FHAD1, HMCN1, RAB3GAP1, RPRD1A, RRM1, SCAMP5, TP53
Column: srep07063.nxml--Gene_Symbol
Caption: 0.05, and at least one third of the mutations were validated with RNA-Seq data (**Table 2**)  Genes Most Commonly Mutated with Splicing MutationsTP53HMCN1KMT2C (MLL3)FHAD1RAB3GAP1BCLAF1ANKEF1RRM1RPRD1ASCAMP5CDH1ACTR3

Genes (2176): A1CF, A2M, AAAS, AADACL2, AAK1, AASDH, AASS, ABCA12, ABCA3, ABCA8, ABCC12, ABCC9, ABCG4, ABHD2, ABHD6, ABI3BP, ABLIM1, ABR, ACADM, ACLY, ACOXL, ACP4, ACRBP, ACSS3, ACTA1, ACTG1, ACTN1, ACTN2, ACTN4, ACTRT1, ACVR2A, ADAM11, ADAM12, ADAM19, ADAM21, ADAMTS1, ADAMTS18, ADAMTS5, ADAMTSL1, ADCYAP1R1, ADGRB3, ADGRE3, ADGRF3, ADGRG4, ADGRL3, ADGRV1, ADH1B, ADORA3, ADPRS, ADRA1B, ADRB2, AEBP1, AEBP2, AFDN, AFF1, AFF2, AFF3, AGBL5, AGFG2, AGL, AGO1, AGO3, AGPAT5, AGTR1, AHNAK2, AKAP12, AKAP13, AKAP9, AKNAD1, AKR1A1, AKTIP, ALDH8A1, ALG13, ALKBH7, ALKBH8, ALMS1, ALOX5, AMBRA1, AMER2, AMMECR1, AMT, ANGPTL8, ANKAR, ANKK1, ANKRD11, ANKRD12, ANKRD17, ANKRD24, ANKRD36B, ANKRD52, ANKRD55, ANKRD6, ANKS1B, ANKS4B, ANO5, ANO9, ANP32E, AOC2, AOPEP, AP1S1, AP2M1, AP4B1, AP4M1, APBA1, APLP2, APOB, APOBEC2, APOBEC3D, AREL1, ARFGAP2, ARFGEF2, ARHGAP17, ARHGAP29, ARHGAP31, ARHGAP35, ARHGAP4, ARHGEF28, ARHGEF3, ARHGEF40, ARID1A, ARID1B, ARID2, ARID4A, ARID4B, ARID5B, ARL8A, ARMCX1, ARMCX2, ARMH4, ARPP21, ARRDC4, ART5, ASB11, ASB5, ASH1L, ASPM, ASPRV1, ASXL2, ASXL3, ATG16L2, ATG2A, ATG4A, ATG9A, ATIC, ATM, ATP10B, ATP11A, ATP13A5, ATP1B1, ATP23, ATP2A1, ATP2B2, ATP2C1, ATP5F1C, ATP5IF1, ATP5PO, ATP7A, ATP7B, ATP9A, ATR, ATRX, ATXN10, ATXN2, ATXN7, ATXN7L2, AXDND1, AXIN1, B4GALNT1, BACH1, BAIAP2, BAP1, BAZ2A, BCAR3, BCAS1, BCDIN3D, BCL9, BCL9L, BCLAF1, BCOR, BEST1, BFSP2, BHLHE40, BHLHE41, BID, BIRC6, BLK, BLNK, BLTP1, BMAL1, BMP1, BMP6, BMPR1B, BNC1, BNIP2, BPI, BRCA1, BRCA2, BRD1, BRD10, BRIP1, BROX, BRWD1, BTBD8, BTN1A1, BTN2A1, BTN3A1, C10orf120, C10orf71, C10orf90, C16orf96, C1QTNF3, C1orf141, C22orf31, C2CD3, C5AR2, C5orf52, C9, CA11, CA14, CABIN1, CACNA1A, CACNA1C, CACNA2D3, CADM3, CALB2, CALCB, CALCR, CALR, CAMKK1, CAND1, CANT1, CAPN14, CAPS, CARMIL3, CARS2, CASP2, CASP3, CATSPERT, CBFA2T2, CBFB, CBLC, CC2D1A, CCDC122, CCDC13, CCDC14, CCDC157, CCDC171, CCDC18, CCDC180, CCDC198, CCDC27, CCDC34, CCDC40, CCDC47, CCDC50, CCDC57, CCDC80, CCDC82, CCDC83, CCDC85A, CCDC87, CCDC88A, CCDC89, CCL23, CCN2, CCNA1, CCNB1, CCNB3, CCNG2, CCNK, CCNL1, CCP110, CCPG1, CCR10, CD14, CD200, CD22, CD300C, CD55, CD68, CD8B, CD93, CDC42BPA, CDCP1, CDH1, CDH10, CDH17, CDH24, CDH3, CDH5, CDH7, CDHR3, CDK12, CDK2, CDK5RAP2, CDK5RAP3, CDKL1, CDKN1B, CEACAM6, CELSR2, CELSR3, CENPF, CENPU, CEP128, CEP170, CEP250, CEP290, CEP295, CEP350, CEP55, CEP85, CEP89, CERK, CFAP251, CFAP47, CFH, CFTR, CGB1, CGN, CGNL1, CGREF1, CHD7, CHD8, CHD9, CHDH, CHERP, CHI3L1, CHML, CHODL, CHRM5, CHRNB2, CHST2, CHST9, CIAO1, CIB1, CIZ1, CLCA1, CLCC1, CLEC3A, CLEC4E, CLEC4M, CLIP1, CLIP2, CLK2, CLMN, CLN3, CLNK, CLPP, CLSPN, CLSTN1, CMBL, CMTR1, CMTR2, CMYA5, CNBD2, CNNM2, CNOT1, CNOT10, CNOT12, CNPY4, CNR1, CNR2, CNTLN, COIL, COL12A1, COL15A1, COL18A1, COL23A1, COL25A1, COL2A1, COL4A6, COL5A1, COL5A2, COL6A3, COL6A6, COMMD2, COPB2, COPS6, COPS8, COPS9, CORIN, CORO2B, COX10, COX20, CPAP, CPD, CPEB4, CPLANE1, CPNE1, CPSF3, CPVL, CR1L, CRAT, CREB3L1, CREB3L2, CREBBP, CRHR1, CRTC2, CRY2, CSE1L, CSF3R, CSMD2, CSMD3, CST9L, CSTPP1, CTAGE1, CTCF, CTNNA3, CTPS2, CTTNBP2, CTTNBP2NL, CUBN, CUL3, CUL7, CWF19L2, CYFIP2, CYP26B1, CYP2C8, CYP2D6, CYP2U1, CYP7B1, CYP8B1, CYTH1, DALRD3, DAP, DAPK1, DAZAP1, DCAF13, DCAF15, DCAF6, DCHS1, DCT, DCTN1, DDB1, DDC, DDX27, DDX42, DDX43, DDX5, DDX55, DEAF1, DEFB129, DENND11, DENND1A, DENND3, DENND4A, DENND4B, DEPDC1, DGAT1, DGKA, DGKB, DGKI, DGKZ, DHRS9, DHX32, DHX37, DIAPH1, DIAPH3, DIDO1, DIP2B, DIP2C, DIPK1C, DKK3, DLEC1, DLGAP5, DMAC1, DMBT1, DMC1, DMD, DMP1, DMRT2, DMRT3, DMXL1, DMXL2, DNA2, DNAAF1, DNAAF10, DNAAF3, DNAH1, DNAH10, DNAH12, DNAH17, DNAH2, DNAH5, DNAH6, DNAH7, DNAH8, DNAJB1, DNAJC13, DNAJC2, DNAJC28, DNASE2, DNMBP, DNMT1, DOCK1, DOCK10, DOCK3, DOCK4, DOCK5, DOCK6, DOLK, DONSON, DOP1A, DOP1B, DORIP1, DPAGT1, DPEP2, DPF1, DPRX, DRC12, DRC5, DRC7, DRD3, DRP2, DSG4, DSPP, DST, DUOX2, DUSP1, DUSP16, DYDC2, DYSF, DZIP1L, E2F1, ECE1, ECH1, EDEM2, EDEM3, EDN3, EFCAB7, EFCC1, EFEMP1, EFR3A, EGFL6, EGFLAM, EGR1, EGR3, EGR4, EIF2AK3, EIF2B1, EIF2B3, EIF3D, EIF3I, EIF4A2, EIF4G2, ELAC2, ELF1, ELL2, ELMO2, ELOA, ELOA2, ELOVL5, ELP2, EMC1, EMILIN3, EML4, EML5, EML6, ENG, ENPEP, ENPP1, ENPP3, ENPP4, ENPP7, ENTPD6, EP300, EPB41L2, EPB41L4A, EPB42, EPG5, EPHA3, EPHA4, EPHB3, EPN2, EPPIN, EPRS1, EPS8, ERBIN, ERGIC1, ERGIC3, ERICH3, ERLIN2, ERMAP, ESPL1, ESYT2, ETNPPL, EVA1C, EVC, EVI5, EWSR1, EXO1, EXT1, EXTL2, EYA4, EYS, F8, FAAP100, FAAP24, FADS1, FAM111A, FAM120B, FAM131B, FAM135B, FAM169A, FAM171A1, FAM193A, FAM193B, FAM3B, FAN1, FANCB, FANCC, FANCE, FANCF, FANCM, FANK1, FAR1, FARSB, FAT1, FAT3, FBF1, FBLN1, FBN3, FBXL6, FBXO10, FBXO21, FBXO24, FBXO38, FBXO43, FBXW10B, FBXW4, FBXW7, FCER2, FCGR2A, FCHSD1, FCMR, FCRL3, FCSK, FDXACB1, FER1L5, FERRY3, FGD5, FGF9, FGFBP1, FGFR3, FHDC1, FHOD3, FIGLA, FIRRM, FKBP15, FLG, FLNA, FLNB, FLNC, FLT1, FLT3LG, FLYWCH1, FMN1, FMO5, FNDC3A, FOS, FOXA1, FOXD4, FOXN4, FOXO4, FPR1, FREM3, FRMD4A, FRMD4B, FRRS1, FRY, FSD2, FSHR, FSIP2, FTSJ3, FUNDC1, FXR1, FXYD5, FYB1, FZD7, GAB3, GABRA5, GALK2, GALNT11, GALNT15, GALNT6, GALNT7, GALNTL6, GAP43, GATA3, GBP1, GCC1, GCC2, GEMIN5, GIMAP1-GIMAP5, GIMAP7, GINM1, GINS2, GIPC1, GIPC2, GIPC3, GJB3, GJC1, GLDC, GLI2, GLIPR1, GLUD2, GLYR1, GMDS, GNA14, GNAS, GNL1, GNPTAB, GOLGA3, GOLGA6A, GOT1, GP6, GPN3, GPR143, GPR153, GPR37, GPR68, GPRASP2, GPRASP3, GPRC5B, GPRIN3, GPS2, GPSM2, GREB1, GRIA1, GRIA3, GRIA4, GRID1, GRIN2A, GRK2, GRK6, GRPEL2, GRXCR1, GSDME, GSE1, GSTA1, GSTCD, GTF2E2, GTF3C1, GTPBP1, GTPBP8, GTSE1, GUCY2F, GUSB, GZMK, H1-2, H1-8, H2AC4, H2BC1, H2BC18, H2BW1, H3C2, H3C3, HABP2, HACD3, HAUS5, HBP1, HCFC1R1, HCN4, HDAC2, HEATR1, HECTD4, HECW1, HELZ, HEPACAM2, HERC1, HERC2, HERC4, HERPUD1, HERPUD2, HEYL, HHEX, HIPK2, HIVEP2, HJV, HKDC1, HLA-DRB1, HLA-E, HLCS, HLTF, HMBOX1, HMCN1, HMGXB3, HNF4G, HNRNPCL2, HNRNPL, HNRNPUL2, HOXA13, HOXA4, HOXA7, HOXB13, HOXD1, HOXD10, HP, HPN, HPS1, HPS6, HPSE, HS3ST5, HSD17B4, HSF2, HSP90AA1, HSP90AB1, HSPA8, HSPB3, HSPG2, HTR1A, HTR1E, HTR1F, HTR3D, HUWE1, HYOU1, IARS1, ICA1, ICAM1, ICE1, ICOSLG, ID2, IFI35, IFITM1, IFNA2, IFNLR1, IFT122, IFT140, IGFL4, IHO1, IKZF3, IL12A, IL17RE, IL1R2, IL21, IL22RA1, IL24, IL9R, ILDR1, ILK, ILKAP, IMPG2, INHBB, INO80, INPPL1, INSRR, INTS14, INTS4, IP6K2, IPO8, IQCF6, IQUB, IRAG1, IRF2BP2, IRF3, IRF8, IRGM, IRGQ, IRS4, IRX3, ISG20, ISM2, ISY1-RAB43, ITGA2, ITGAE, ITGAV, ITGB4, ITGB8, ITIH1, ITIH4, ITIH6, ITPR1, ITPR3, ITSN2, IVNS1ABP, IYD, JADE1, JAK1, JAK3, JAKMIP2, JPH1, JTB, JUN, KALRN, KANK2, KANSL1, KAT6A, KAT6B, KATNAL1, KATNAL2, KATNIP, KBTBD6, KCNA2, KCNA3, KCNA7, KCNAB2, KCNB1, KCNB2, KCNH3, KCNH6, KCNH7, KCNJ6, KCNK2, KCNK4, KCNV2, KCTD19, KDF1, KDM2B, KDM3B, KDM5A, KDM5B, KDM6A, KHDRBS1, KHDRBS3, KIAA0232, KIAA0408, KIAA0586, KIAA1217, KIF14, KIF16B, KIF1A, KIF21A, KIF24, KIF26B, KIF5A, KLF11, KLF17, KLHDC1, KLHDC8B, KLHL11, KLHL15, KLHL31, KLHL38, KLHL7, KLRC1, KLRC2, KMT2A, KMT2B, KMT2C, KMT2D, KMT2E, KNG1, KNL1, KRAS, KRT15, KRT17, KRT19, KRT39, KRT5, KRT6B, KRT75, KRT8, KRTAP1-1, KRTAP24-1, KRTAP5-7, KSR2, KYAT1, LAMB1, LAMB4, LAMC1, LARGE1, LARGE2, LARP1, LARP4B, LATS1, LAYN, LCE2A, LCE2C, LCMT2, LCN10, LCT, LDAH, LEPR, LETM1, LETMD1, LGI2, LGR6, LIAT1, LIFR, LIG1, LILRB5, LIN9, LIPE, LIPN, LLGL2, LMO7, LMTK2, LMTK3, LOXL3, LPAR3, LPCAT3, LPGAT1, LPIN2, LRAT, LRCH3, LRFN2, LRGUK, LRIF1, LRIT1, LRP1, LRPPRC, LRRC41, LRRC49, LRRC8E, LRRK2, LRRTM1, LRSAM1, LRTM3, LTBP2, LTN1, LUC7L3, LUM, LURAP1, LUZP1, LY75-CD302, LYSMD1, LYSMD3, LYST, MACF1, MAGEA10, MAGEA11, MAGEA8, MAGEB1, MAGEB2, MAGEB3, MAGEC1, MAGED2, MAGI2, MAJIN, MAK, MAML2, MAML3, MAP10, MAP2, MAP2K4, MAP2K5, MAP2K7, MAP3K1, MAP3K12, MAP3K15, MAP3K4, MAP3K8, MAP6D1, MAP7, MAPDA, MAPK3, MAPK8IP1, MAPKBP1, MAPRE3, MARCHF10, MARF1, MARVELD3, MAST2, MAST3, MAST4, MBD1, MDGA1, MDH1B, MDN1, MEAK7, MED12, MED12L, MED13L, MED23, MED27, MEF2A, MEF2D, MEFV, MEGF8, MEIS1, MEN1, MERTK, MET, METTL24, METTL25, METTL2A, MFNG, MFRP, MGA, MICALL1, MICU3, MIDEAS, MIER1, MIF4GD, MINDY4, MIS18BP1, MKI67, MLH3, MMACHC, MMEL1, MMP16, MMP2, MMP20, MNDA, MOCS3, MPDZ, MPRIP, MRM3, MRPL12, MRPL3, MRPL35, MRPL46, MRPL47, MRTFB, MSH4, MSN, MST1, MTBP, MTCL3, MTCP1, MTERF1, MTF2, MTG2, MTIF2, MTM1, MTMR12, MTMR9, MTR, MUC16, MUC2, MUC6, MX2, MYB, MYBL1, MYBPC3, MYCBP2, MYCL, MYEOV, MYH10, MYH13, MYH14, MYH3, MYH4, MYH7, MYH9, MYLK2, MYO10, MYO16, MYO19, MYO1E, MYO5C, MYO6, MYOF, MYPN, MYT1L, N4BP2, NAA25, NAB1, NAB2, NABP2, NACAD, NAPEPLD, NASP, NAT10, NAV2, NBEA, NBR1, NCAM1, NCAM2, NCAPH, NCKAP1L, NCKAP5L, NCOA6, NCOR1, NCOR2, NDST1, NDUFAF1, NEB, NEFH, NEK1, NEK11, NEK9, NELFCD, NELL2, NEUROD1, NEXMIF, NF1, NFASC, NFAT5, NFATC4, NFE2L1, NFE2L3, NFIL3, NFRKB, NHLRC1, NHS, NHSL2, NID1, NIF3L1, NIM1K, NIPBL, NKTR, NLGN3, NLRC4, NLRC5, NLRP7, NLRP8, NME5, NMNAT2, NMRK2, NNAT, NOB1, NOBOX, NOC3L, NOD1, NOL3, NOL4, NOL4L, NOL6, NOP14, NOP2, NOSTRIN, NOTCH2, NPAP1, NPAS3, NPDC1, NPR3, NPTN, NRBP1, NRK, NRP1, NRXN2, NSDHL, NT5C1A, NTF3, NUDC, NUP153, NUP160, NUP205, NUP214, NUP42, NUP85, NUP98, NWD2, NXF1, OASL, OBSCN, OC90, ODAM, ODF1, ODF2, OGT, OLFM4, OLFML2A, OMA1, OMD, OPA1, OPRM1, OR10Z1, OR13A1, OR14C36, OR2AE1, OR2J2, OR2L2, OR2L3, OR2S2, OR2T10, OR2T2, OR4C12, OR4K13, OR4X2, OR52E4, OR56A4, OR56B4, OR5A1, OR5AK2, OR5B2, OR5H15, OR5M1, OR5V1, OR6A2, OR7A10, OR7D4, OR8H3, OSGIN2, OTOP1, OVGP1, OXA1L, P2RY1, PABPC3, PABPC5, PADI2, PADI4, PAMR1, PAN2, PANX1, PARD3, PARD3B, PARP1, PARP16, PARP8, PARP9, PATJ, PATZ1, PAX5, PAXBP1, PCDH10, PCDH18, PCDH19, PCDH9, PCDHAC1, PCDHB6, PCDHGA11, PCDHGA12, PCDHGA2, PCDHGA9, PCDHGB2, PCDHGB7, PCDHGC5, PCK2, PCLO, PCNT, PCNX1, PDCD6IP, PDE11A, PDE1C, PDE4DIP, PDE6C, PDE9A, PDGFRA, PDIA4, PDPR, PDS5A, PDZD7, PEAR1, PEG10, PEG3, PER3, PFKFB4, PFKP, PFN2, PGM5, PGR, PHACTR1, PHACTR2, PHB1, PHC1, PHF2, PHF20L1, PHF23, PHIP, PHKA1, PHLPP1, PHLPP2, PHOSPHO2-KLHL23, PHTF2, PHYHIPL, PI4K2B, PIBF1, PIF1, PIGM, PIGS, PIK3C2A, PIK3CA, PIK3CG, PIK3R1, PIK3R2, PIK3R4, PILRB, PIP4K2C, PIP5KL1, PIR, PIWIL1, PIWIL2, PKDREJ, PKHD1L1, PKP1, PLA1A, PLA2G6, PLA2R1, PLAGL2, PLCB4, PLCE1, PLCG2, PLCH1, PLCL2, PLCZ1, PLD3, PLEK2, PLEKHA2, PLEKHA4, PLEKHA8, PLEKHF2, PLEKHH1, PLIN2, PLK2, PLPBP, PLS3, PLXDC1, PLXNA3, PLXNA4, PLXNB1, PLXND1, PMEPA1, PNKP, PNPLA1, PNPLA3, POC1B-GALNT4, POC5, POGK, POLD1, POLE3, POLG, POLM, POLR1E, POLR2B, POLR2C, POLR3F, POMK, POP1, POTEA, POU4F3, PPARA, PPARG, PPEF2, PPFIA2, PPHLN1, PPIP5K1, PPL, PPM1G, PPP1R14A, PPP1R3A, PPP1R3B, PPP1R3C, PPP1R9A, PPP4R3B, PPP6R3, PPT1, PRDM15, PRDX1, PREPL, PRF1, PRICKLE1, PRKAA2, PRKCA, PRKD2, PRLR, PRMT2, PRMT2IP, PRMT7, PRND, PROS1, PROSER2, PRPF38B, PRPF4, PRR14L, PRSS16, PRSS23, PRSS48, PRSS55, PRUNE2, PSD, PSG3, PSIP1, PSMD1, PSMD4, PSRC1, PSTK, PTCD1, PTEN, PTGER4, PTGIS, PTGR1, PTK7, PTPA, PTPN13, PTPN18, PTPN22, PTPRD, PTPRG, PTPRR, PTPRZ1, PTTG2, PUS7, PWWP3B, PXDN, PYGM, QPCT, QRICH2, QSER1, RAB11FIP5, RAB15, RAB24, RAB27A, RAB2B, RAB40B, RAB42, RAB4B, RAB5C, RABEP1, RABGEF1, RABL6, RAD21, RAD51AP2, RAD54L2, RAI1, RANBP2, RAPGEF1, RAPGEF4, RARRES1, RASA1, RASAL1, RASSF2, RB1, RBBP8, RBM12, RBM15, RBM18, RBM33, RBM47, RBM4B, RBM5, RBMXL1, RBSN, RCBTB1, RCC1, RCN2, RDH5, RECQL5, REEP6, RFC4, RFPL4B, RFTN2, RFX3, RGL4, RGMA, RGPD3, RGS17, RGS6, RHO, RHOA, RHOBTB2, RIF1, RIMOC1, RIOX2, RLF, RLN3, RMND1, RNF111, RNF123, RNF130, RNF14, RNF19B, RNF213, RNF43, RNGTT, RNLS, RNPEP, ROBO4, ROMO1, RP1, RP1L1, RPA2, RPAP2, RPGRIP1, RPL22, RPL5, RPN1, RPRD1B, RPSA, RRAGB, RRBP1, RREB1, RRP9, RRS1, RSL1D1, RTF1, RTKN2, RTL1, RTN1, RTN2, RTN4IP1, RUFY1, RUNX1, RXFP1, RXFP3, RXRB, RYR1, RYR2, RYR3, S100P, SAAL1, SACS, SALL1, SALL4, SAMD15, SAPCD2, SARM1, SAXO5, SBDS, SCAF4, SCGB2A2, SCLY, SCN1A, SCN2B, SCN3A, SCN4A, SCN8A, SCN9A, SDCCAG8, SDF4, SDR16C5, SDR39U1, SDR9C7, SDS, SEC14L5, SEC24A, SEC31A, SEC31B, SEMA3A, SEMA3D, SEMA3F, SEMA4A, SEMA6A, SEMA7A, SEPHS1, SEPTIN6, SERINC1, SERPINA11, SERPINB10, SERPINC1, SERPINE1, SETD1B, SETD2, SETD3, SETD5, SETDB1, SETDB2, SETX, SEZ6, SEZ6L, SF3A1, SF3B1, SF3B3, SF3B6, SFI1, SFPQ, SGCZ, SGO2, SGPL1, SH2B1, SH2D4A, SH3BP2, SH3BP4, SH3KBP1, SH3TC2, SHANK2, SHC4, SHH, SHMT1, SHMT2, SHPK, SHPRH, SI, SIAH3, SIK3, SIPA1, SIPA1L3, SIRPB2, SKIC2, SKIDA1, SLA2, SLAMF7, SLC12A1, SLC12A4, SLC13A5, SLC15A3, SLC16A1, SLC16A12, SLC16A14, SLC17A7, SLC19A3, SLC22A10, SLC22A15, SLC22A2, SLC24A1, SLC24A5, SLC25A10, SLC25A13, SLC25A33, SLC25A41, SLC25A44, SLC25A5, SLC26A4, SLC27A2, SLC29A1, SLC2A10, SLC2A12, SLC30A6, SLC34A1, SLC35F2, SLC35H1, SLC37A1, SLC43A3, SLC4A3, SLC4A4, SLC4A5, SLC4A7, SLC4A9, SLC52A1, SLC52A2, SLC5A3, SLC6A18, SLC7A3, SLC7A7, SLC8A2, SLC8B1, SLC9A1, SLC9A4, SLC9A6, SLC9A8, SLC9C1, SLC9C2, SLCO1C1, SLCO2B1, SLCO3A1, SLCO5A1, SLIT1, SLIT2, SLITRK2, SLITRK3, SLK, SLMAP, SLPI, SLTM, SMAD3, SMAD4, SMARCA1, SMARCA2, SMARCAL1, SMC1B, SMC6, SMG1, SMURF1, SMURF2, SMYD5, SNAI2, SNAP23, SNRNP200, SNTB1, SNTG1, SNUPN, SNX11, SNX18, SNX5, SON, SORBS2, SORL1, SOWAHB, SOX15, SOX5, SOX6, SP110, SPACA1, SPACA3, SPAG17, SPATA31A6, SPATA31E1, SPATA31H1, SPECC1, SPEF2, SPEN, SPMIP7, SPO11, SPRYD4, SPTA1, SPTB, SPTBN1, SQOR, SRBD1, SRCAP, SRD5A3, SRP14, SRPRA, SRPRB, SRPX2, SRR, SRRM2, SSH1, SSR2, SSTR1, SSX1, ST3GAL1, ST3GAL6, ST6GALNAC2, STAB2, STAC, STAG1, STAG3, STARD10, STARD3, STARD9, STAT3, STAT5B, STAT6, STAU2, STEAP4, STK10, STK11IP, STK31, STN1, STON2, STOX2, STRA6, STRA8, STRIP1, STRN, STRN3, SUGP1, SULT1A1, SUOX, SUPT6H, SURF4, SUV39H1, SV2C, SVEP1, SYCP2, SYCP2L, SYN3, SYNCRIP, SYNE2, SYNJ2, SYT17, SYTL5, SZT2, TAB2, TAB3, TACR1, TADA1, TAF3, TAF6, TALDO1, TANC2, TANGO6, TAP1, TARS1, TARS3, TAS2R10, TAS2R16, TAS2R46, TASP1, TBC1D31, TBCEL, TBCK, TBL1XR1, TBX10, TBX22, TBX3, TBX4, TCEANC, TCERG1, TCF20, TCF3, TCHH, TCL1B, TDRD3, TECPR2, TECTA, TENM1, TENT4A, TENT5A, TEP1, TET1, TET3, TEX15, TEX47, TFDP2, TFE3, TFPI2, TGM2, TGM5, TGS1, THADA, THAP12, THAP9, THBS1, THNSL2, THOC2, THOC6, THRA, TIAM2, TIMM8A, TIMM9, TJP1, TKTL2, TLE6, TLL1, TLN1, TLR5, TLR6, TLR7, TM2D2, TM4SF4, TM9SF2, TM9SF3, TMC4, TMC5, TMCO4, TMEM117, TMEM119, TMEM126A, TMEM131, TMEM131L, TMEM132D, TMEM201, TMEM214, TMEM223, TMEM244, TMEM268, TMEM39A, TMEM63B, TMEM89, TMEM94, TMLHE, TMPO, TMPRSS5, TNC, TNFRSF10A, TNFRSF10D, TNRC6C, TNS4, TOP3A, TOX3, TP53, TPM1, TPP1, TPTE, TPTE2, TRABD2A, TRAF2, TRAF3, TRAK1, TRANK1, TRAPPC9, TREX1, TRIM13, TRIM25, TRIM5, TRIM50, TRIM6-TRIM34, TRIM65, TRIM66, TRIP10, TRIP6, TRMT61B, TRMU, TRO, TRPA1, TRPC4AP, TRPC5, TRPC6, TRPS1, TRRAP, TRUB2, TSC22D1, TSHZ2, TSHZ3, TSPAN33, TTBK2, TTC19, TTC21B, TTC24, TTI1, TTLL2, TTN, TUBA3C, TUT7, TWSG1, TXNL4A, TYW3, U2AF1L4, UBA1, UBA2, UBAP2, UBC, UBE2J1, UBE2O, UBE2Q1, UBE3A, UBE3C, UBE4A, UBE4B, UBL4B, UBP1, UBR4, UBR5, UBTF, UGGT2, UGT8, UMODL1, UNC13C, UNC80, UPB1, UPF3A, UPF3B, UQCRC1, URB1, USP12, USP13, USP15, USP16, USP21, USP34, USP35, USP43, USP49, USP5, USP9X, USPL1, UVRAG, VCAN, VCPIP1, VCX, VDAC3, VEGFB, VGLL4, VIPAS39, VIT, VPS13D, VPS35L, VPS4A, VRK3, VSTM4, VWA7, VWA8, VWF, WAC, WDFY3, WDR11, WDR13, WDR17, WDR26, WDR38, WDR45B, WDR47, WDR49, WDR5, WDR53, WDR6, WDR62, WDR7, WDR72, WDR93, WFDC8, WNK1, WNT9B, WRN, WWC3, WWP1, WWP2, XBP1, XKR6, XPO1, XPO4, YARS1, YARS2, YEATS4, YIPF7, YJU2, YLPM1, ZBED5, ZBTB22, ZBTB33, ZBTB37, ZBTB43, ZBTB48, ZC3H6, ZC3HAV1, ZCCHC12, ZCCHC18, ZCCHC4, ZCCHC9, ZDBF2, ZDHHC15, ZDHHC5, ZFAND2B, ZFHX3, ZFHX4, ZFP14, ZFP36L1, ZFP36L2, ZFP82, ZFP91, ZFPM1, ZFR, ZFYVE1, ZFYVE16, ZFYVE27, ZFYVE9, ZG16B, ZGRF1, ZHX1, ZMAT4, ZMIZ1, ZMPSTE24, ZMYM2, ZMYM3, ZNF10, ZNF133, ZNF135, ZNF142, ZNF16, ZNF189, ZNF234, ZNF250, ZNF256, ZNF268, ZNF292, ZNF317, ZNF326, ZNF343, ZNF347, ZNF350, ZNF384, ZNF395, ZNF415, ZNF425, ZNF439, ZNF462, ZNF484, ZNF486, ZNF490, ZNF501, ZNF510, ZNF512, ZNF513, ZNF516, ZNF528, ZNF536, ZNF544, ZNF547, ZNF565, ZNF57, ZNF583, ZNF584, ZNF585A, ZNF586, ZNF592, ZNF606, ZNF607, ZNF608, ZNF626, ZNF641, ZNF649, ZNF665, ZNF687, ZNF699, ZNF7, ZNF707, ZNF708, ZNF710, ZNF717, ZNF728, ZNF780B, ZNF791, ZNF792, ZNF80, ZNF808, ZNF81, ZNF829, ZNF836, ZNF862, ZNF880, ZNF90, ZNRF1, ZNRF4, ZRANB3, ZSCAN20, ZSCAN21, ZSCAN25, ZSCAN32, ZSCAN5B, ZSWIM2, ZSWIM4, ZSWIM5, ZSWIM8
Column: srep07063-s2.xls-Supp_Table_3-Unnamed_1
Caption: Supplementary InformationTables S1 - S21

Genes (28): AGTR2, APC, ARID1A, ARID2, ASXL1, ATR, BAP1, BRAF, BRCA1, BRCA2, COL6A3, ERBB2, ERBB3, GH1, KRAS, LDLRAP1, MAP2K4, MYH9, MYO3A, NRAS, SETD2, SMAD4, STK11, STMN2, SYNE1, SYNE2, UBR5, USH2A
Column: srep07063-s2.xls-Supp_Table_7-Supplementary_Table_7_MuSiC_Results_Compared_to_Significantly_Mutated_Genes
Caption: Supplementary InformationTables S1 - S21

Genes (59): AGRN, CACNA1C, CACNA1D, CACNA1G, CACNA1H, CACNA1I, CACNA1S, CACNB1, CACNB2, CACNB3, CDK1, CNTN2, COL2A1, COL3A1, COL4A1, COL4A2, COL4A3, COL4A4, COL4A5, COL5A1, COL5A2, COL5A3, COL6A2, COL6A3, COL6A5, COL6A6, COL9A1, COL9A2, COL9A3, CREB1, FGFR1, FYN, GDNF, GFRA1, GFRA2, GRB2, HRAS, KRAS, MAP2K2, MAPK1, MAPK3, NCAM1, NCAN, PRNP, PTK2, PTPRA, RAF1, RPS6KA5, SOS1, SPTA1, SPTAN1, SPTB, SPTBN1, SPTBN2, SPTBN4, SPTBN5, SRC, ST8SIA2, YWHAB
Column: srep07063-s2.xls-Supp_Table_19-Supplementary_Table_19_Frequency_of_Mutations_in_NCAM1_Pathway_Genes
Caption: Supplementary InformationTables S1 - S21

Paper: PMC4231324
